Paper: PMC11613786
Source: Rummagene, which extracts columns of genes from supplementary tables. Genes are given as human symbols even where the study used another organism, and not in the table's order.

Column: mmc3.xlsx-Table_S3-Table_S3_Excerpt_of_all_protein_coding_on_chromosome_21_annotated_with_the_structural_variants_of_the_three_described_cases; mmc3.xlsx-Table_S3-Unnamed_3
Genes (136): ABCG1 ADAMTS1 ADAMTS5 ADARB1 AIRE APP ATP5PF ATP5PO B3GALT5 BACE2 BACH1 BRWD1 BTG3 C2CD2 CBR1 CBR3 CCT8 CFAP410 CHAF1B CHODL CLDN14 CLDN17 CLDN8 COL18A1 COL6A1 COL6A2 CSTB CXADR CYYR1 DIP2A DNMT3L DONSON DOP1B DSCAM DYRK1A ERG ETS2 FAM3B FTCD GABPA GART GATD3 GRIK1 HEMK2 HLCS HMGN1 HSF2BP HSPA13 HUNK ICOSLG IFNAR1 IFNAR2 IFNGR2 IGSF5 IL10RB ITGB2 ITSN1 JAM2 KCNE2 KCNJ15 KCNJ6 KRTAP10-1 KRTAP10-3 KRTAP10-5 KRTAP10-7 KRTAP10-9 KRTAP11-1 KRTAP13-1 KRTAP8-1 LCA5L LIPI LOC102724560 LSS LTN1 MCM3AP MIS18A MORC3 MRAP MRPL39 MRPS6 MX1 MX2 NCAM2 NDUFV3 NRIP1 OLIG1 OLIG2 PAXBP1 PCBP3 PCNT PCP4 PDE9A PDXK PFKL PKNOX1 POFUT2 POTED PRMT2 PSMG1 PTTG1IP PWP2 RCAN1 RIPK4 RRP1 RRP1B RUNX1 RWDD2B S100B SAMSN1 SCAF4 SIK1 SIM2 SLC19A1 SLC5A3 SOD1 SON SUMO3 SYNJ1 TCP10L TFF1 TFF2 TFF3 TIAM1 TMPRSS15 TMPRSS2 TMPRSS3 TRAPPC10 TRPM2 TTC3 UBASH3A UBE2G2 URB1 USP16 USP25 VPS26C WDR4
